Source: Rummagene, which extracts columns of genes from supplementary tables. Genes are given as human symbols even where the study used another organism, and not in the table's order.

Genes (5): CCDC188, DACT2, DDR1, ENSA, EXTL2
Column: main.nxml--Genes
Caption: The corrected **Table 1**  Five homozygous rare variants in five novel candidate genes identified in four RP probandsENSADACT2EXTL2DDR1CCDC188

Paper: PMC8897575
